Paper: PMC12480465
Source: Rummagene, which extracts columns of genes from supplementary tables. Genes are given as human symbols even where the study used another organism, and not in the table's order.

Column: 41598_2025_Article_18894.nxml-Table_1-Symbol
Genes (28): B2M CHDH GABBR1 GABBR2 GABRA1 GABRA2 GABRA3 GABRA4 GABRA5 GABRA6 GABRB1 GABRB2 GABRB3 GABRD GABRE GABRG1 GABRG2 GABRG3 GABRP GABRQ GABRR1 GABRR2 GABRR3 SNAI1 SNAI2 TWIST1 TWIST2 VIM
